Paper: PMC6339298
Gene lists read by software from the paper's tables and supplementary files (Rummagene). Names were converted to human gene symbols, whatever the organism studied; row order is not kept.

Column: 13104_2019_4070_MOESM1_ESM.xlsx-Medium_Stringency-Protein
Caption: To identify putative protein interactors we utilized the program RBPmap to scan the **1**  Additional file 1: Table S1. RBPmap predictions of proteins predicted to bind motifs in the LMP2 structured intronic region
Genes (27): TRA2B, HNRNPM, YBX2, SRSF5, CPEB2, ZNF638, HNRNPA1, HNRNPU, HNRNPC, RBM38, SRSF2, CELF6, HNRNPCL1, SRSF3, TIA1, RBM41, RALY, HNRNPL, CPEB4, TARDBP, PTBP1, HNRNPA2B1, MBNL1, FXR1, CELF1, ZC3H14, HNRNPA1L2
